Gene lists read by software from the paper's tables and supplementary files (Rummagene). Names were converted to human gene symbols, whatever the organism studied; row order is not kept.

Genes (7): CARM1, PRMT2, PRMT3, PRMT5, PRMT6, PRMT7, PRMT8
Column: ijo-62-5-05510.nxml--Residues
Caption: proteins in cell signalling pathways. The detailed functions of PRMT-methylated nonhistones are provided in **Table II**  Role of PRMTs in nonhistone methylationPRMT1TAF15RUNX1FOXO1E2F-1C/EBPαSMAD7SREBP1BCL6ICP27hnRNPA1MRE11BRCA1TOP3BRCC1PRMT5SRSF1TIP60/KATRBM15SF3B2EZH2EGFRP65TRIM21SKIHIF1α

Genes (20): BCL6, BRCA1, E2F1, EGFR, EZH2, FOXO1, MRE11, PRMT1, PRMT5, RBM15, RCC1, RUNX1, SF3B2, SKI, SMAD7, SREBF1, SRSF1, TAF15, TOP3B, TRIM21
Column: ijo-62-5-05510.nxml--Enzymes

Paper: PMC10147102
